Paper: PMC9486167
Gene lists read by software from the paper's tables and supplementary files (Rummagene). Names were converted to human gene symbols, whatever the organism studied; row order is not kept.

Column: fgene-13-941567.nxml--Gene
Caption: samples were divided into two groups according to the median of the risk score (**Table 1**)  Independent prognostic genes and coefficientsABCB1ADIPOQNGFF9CDKN3ACANCEBPB
Genes (7): ACAN NGF CDKN3 CEBPB ABCB1 F9 ADIPOQ
